Gene lists read by software from the paper's tables and supplementary files (Rummagene). Names were converted to human gene symbols, whatever the organism studied; row order is not kept.

Genes (63): OSM, VEGFA, EGF, E2F1, IKBKB, APP, FGF2, PSMB11, CTSG, SIM1, SMARCA4, IL1RN, IRF7, ERBB2, TP63, IL1B, CTNNB1, CSF1, YAP1, MYCN, TCF7L2, ITGB2, F2, SP1, MITF, XBP1, SOX2, TWIST1, CCR2, CD44, HNF1A, TLR3, HIF1A, CDKN1B, IFNG, ERG, CREM, RETNLB, TGFB2, BMP7, PRL, HTT, CCND1, TGM2, RELA, TP53, ITGB1, IL10, SMAD7, STAT3, TGFB1, IRF3, IL10RA, IL1A, SPARC, HGF, EZH2, WWTR1, IL6, TNF, IL17A, CSF2, AHR
Column: DataSheet1.XLSX-S10-Unnamed_1
Caption: Click here for additional data file

Genes (827): PCDH7, ZNF16, PEX2, EGR4, ZNF18, ZNHIT6, TGM3, CSNK2B, ZSWIM1, SP3, ZNF266, ANXA8, MGAT1, UTY, RNF180, ZNF439, MKRN1, RASSF1, BCL11B, RCN1, HFE, VPS29, ALKBH3, LETM1, ZFP30, REV1, KLF4, LHX5, ENTPD4, CYP2C18, PRF1, NUDT5, AGMAT, HIF1AN, KLF8, CBLB, LANCL1, CNOT6L, RXRA, PAPPA, ZNF717, ZMYM1, NT5DC4, ADAMTS14, CLSTN1, KALRN, DNMT3A, MIB2, PDXK, PSTK, CACNB4, UNC13B, PHF23, MDM4, ZNF416, TGM5, ZBTB6, SLC30A1, RASA3, BPTF, CTDSP1, ZNF649, ATP10B, RPS6KA1, KAT6A, ZMIZ2, MYT1, SLC24A1, RFESD, ZNF180, SLC30A7, KLF13, ZNF786, ATP10D, ACTN1, FPGS, ADA, ZEB2, SEC23A, ZNF430, BFAR, PRDM10, DSC2, NR1I3, GATA2, MAP2K7, TNIP2, ORAI1, OPTN, CYP4B1, LRP1, ZFP92, KCND3, B4GALT5, TRIM38, KAT5, CYB561D1, RPS6KA6, INPP5B, ZNF584, CATSPER2, TPPP, NRXN1, ATP2B4, RAF1, NR2F6, ITPR3, ZNF486, ZNF814, GJB2, NRDC, MAP3K1, ZNF419, NIPA1, GALNT7, ZFAND5, COMT, ALKBH8, APLF, PPP2CA, CAPNS1, HENMT1, EFCAB6, SORD, UNKL, LARGE1, U2AF1, GNAI1, TKT, TRIM4, THAP9, TPCN1, ACSL4, TCN2, CDC42BPG, RFK, DUOX2, LCN2, BEST2, RMND5A, YOD1, TRIM33, RBBP6, CD320, ZNF652, ZNF682, ZNF394, GALNT6, TPP1, TOP2B, VPS41, USP32, ZNF350, KDM4B, LIMK1, SRXN1, PEG3, ZNF558, ZNF658, ZNF569, CLXN, ZNF551, ZNF335, GNAQ, FOXP2, ENO1, P3H1, CACNB2, TRIM27, PLOD1, APEX2, ZNF274, RNF135, RNF181, VAV3, IMPA1, ATP8A2, AKAP8, SNAI3, TOPORS, FBN1, ZYX, DNAJC24, ARID2, LRP8, SLC31A2, LRP4, CAMK1D, STK11, DIDO1, ZNF223, MLLT10, THOP1, PCGF5, ZNF502, ZBTB43, SMAD1, PLA2G4F, JAK1, BARD1, S100A6, ZC3H10, SULF1, SH3RF2, NUCB1, BEST1, MAP3K12, ARIH2, CAPNS2, AFG3L2, MCUR1, PANX1, RANBP2, TAB3, SIRT5, LNPK, ERCC5, SP6, FOXK2, ATMIN, CPNE2, RASGRF2, GALT, SDF4, IKZF1, JADE1, ZNF418, MSRB2, SYT7, DGKA, GPATCH8, APOBEC3F, ZNF148, KDM6A, FBXO30, CDH23, ZNRF1, CNOT4, MACF1, ROCK1, UBR1, ARSF, ANXA5, UBR4, ENDOU, ANPEP, CALN1, FLG2, MTMR3, CSRP2, PLA2G3, CDHR1, PIAS3, AICDA, EIF2S2, FAM20B, ZFAND2B, AGFG2, JAG2, CLPX, TRIT1, IDE, PRIMPOL, TKFC, POLR3B, SS18L1, ALAD, PCDH17, ARHGAP29, ZNF585A, ZNF26, FAT2, CIZ1, IRAK3, PITRM1, NPAS2, ZNF57, GALNT1, CYP4F12, IDS, B4GALT7, ACLY, ZRANB1, KDM3A, CAPN15, FGA, LMCD1, MOB3B, ZNF837, FURIN, CPXM1, PRKCSH, ITGA11, PRDM2, PHC2, RNF113A, ATP11C, ADGRL4, LNX1, ABLIM2, ARAP3, ZC2HC1A, TIMM10, ATP11B, RIMKLB, PPM1D, ACVR1B, ZNF107, NAPEPLD, REPS1, ZNF395, MAT1A, CACNA2D3, BBOX1, MAP3K2, NCS1, DNAJC21, CAPN2, STK36, WHR1, DGKQ, CRIP1, SULF2, FDX1, ZNF574, EHD4, STIM2, CYP19A1, RORB, DSC1, LRSAM1, ZNF514, CELSR2, LMO7, CTDSP2, MTHFD2L, ALOX12, CA8, ZBED6, ING5, ISL1, GALNT10, CDH12, RYR2, FTH1, ZNF200, CHP2, GATAD2A, CLIP1, ZFP1, DMD, LONRF1, NME4, CACNA1H, UBE3A, PXDN, LMO4, HPCAL1, ZNF112, KSR1, ARSJ, DZIP1, ZNF322, ENPEP, S100A12, TMEM63A, CYP2E1, SFTPD, ZNF384, ZNF211, ADAM12, ZNF250, ZFYVE9, GNS, ZMPSTE24, ZNF264, PPP2R3A, S100A2, ZNF337, ZBTB24, EHD2, ADAM10, ITGA5, ZC3H14, RPE, THAP11, ZNF599, NOL3, RNF44, SP1, RHOT1, DNAJA4, MBD1, PLCB2, MAST3, PLAGL1, SCAPER, ZNF286A, TGFBR2, ZNF638, SIK1, RNF4, CDH11, ZMYM3, BCL11A, SLC41A2, LOXL1, RSBN1, DNAJA1, PCDHB16, ZNF512B, NPTX1, SREK1IP1, MCFD2, TIPARP, ZMYND10, RBM26, CDH5, ACVRL1, SIK3, ARG2, E4F1, ZNF292, ADK, AJUBA, PEF1, KAT7, DZIP3, SEC24D, ZFP36L1, ZNF672, APOBEC3G, TMCO1, ZNF277, MOCS1, COL5A2, KLF5, ECE1, TRMT1L, DCHS1, TRIM13, ADCY8, TAOK2, ZNF273, AGBL3, UBA2, SP8, EXT2, ATF7, ZBTB46, TSHZ3, ZNF776, CYP1B1, PITPNM3, HRG, ZNF830, CYB561A3, UNC13C, STS, ALOX5, ADAMTS13, POLB, ZNF256, SAP30, ZNF71, RHEB, ZNF207, WEE1, ADAM28, SLC11A1, GPC1, RNF114, B4GALT4, SAMHD1, ACVR2A, NUAK1, NRP2, OTUD7A, MOB3A, NFX1, PDLIM2, PPP2CB, LMO2, PRTFDC1, RNF207, L3MBTL1, NID1, DPYD, BRD1, PLOD2, CLTB, CIB1, ZSCAN25, ZBTB14, SPTAN1, S100P, ADPRH, DST, LPCAT2, GFI1B, ADAMTS5, VDR, EGR3, KDM2B, CBFA2T2, ARG1, ARIH1, NR2C1, SCUBE2, MAN1A1, ZKSCAN1, ZXDC, ATP2C2, MYL11, FTL, SMPDL3A, RCN3, MFNG, DZIP1L, ZNF654, MCU, LIMD2, TYR, RNF39, MEGF6, ADAMTS6, SLC39A7, ZGRF1, ADPGK, ZNF462, NUS1, SMPDL3B, RNF43, PLSCR2, PICK1, S100A4, HPGDS, ZNF600, PHC1, ARHGEF2, TYRP1, MICALL2, PDCD2, LNPEP, DSC3, CDH4, ADAM9, ACAP2, NID2, ZNF138, TNNI3K, C1S, RBAK, POGZ, CYP3A43, SYTL4, KMT2C, USP13, CDH26, VAV2, CDA, GH1, OGFOD2, NUBPL, RSBN1L, EBF2, TRIM63, CACNA1C, MELTF, CTDSPL, MCTP1, RPS27L, CYBA, UNK, ATP13A1, MAP3K6, CYP2C9, ASAP2, DNASE1L3, ZNF263, RNF122, AKT2, ADAMTS2, GBGT1, FBXL2, MYCBP2, INPP1, CDH1, NR2C2, ZBTB7A, CTCF, BCO1, ZMYM2, ZNF440, ARHGEF28, ZNF559, CA14, MOB4, ITGA2, EGLN1, USP2, SRR, SMPD2, ZNF302, CFI, DNTT, P4HA2, ACER1, ITGA1, MID1, TET2, CASZ1, RYR1, TRPM4, ACSL5, KDM5A, EXT1, ITPR2, PHF3, USP4, PML, PHF19, RPAIN, PLCE1, ADAP1, CYP39A1, PPP4C, IFT25, PPP1R8, MBTD1, NSF, ZNF711, ATP8B2, RC3H1, ZHX1, PPM1A, ZNF709, TYW5, GTPBP8, ABLIM1, MVK, ZBTB17, CPNE7, FGD4, STAMBP, ATP7A, ZNF398, RASGRP3, LATS2, MECOM, KDM4A, ZKSCAN7, ZBTB10, CAT, MNAT1, CYB561, EFCAB14, MYNN, TRIM62, PPP2R3B, ATP8B3, PCLO, RNF10, TNNC1, RNF167, ZBTB5, CANX, RNF141, ECE2, DYRK3, RASGRP2, ZNF134, ADGRE5, ZNF675, ZMYM5, ZNF540, OGDHL, ZNF33B, PPM1F, ZZZ3, FNTA, ZKSCAN8, ARAP2, GATA3, ITGB1, ZNF793, ASPHD2, KLF7, ZNF84, TRIM35, MAST4, MOB2, LHX6, ADNP, FGD3, ALOXE3, PDLIM7, GNA12, SNTB1, ING4, ZNF623, PPP3CC, ACAN, RERE, KDM4C, SELENOI, CPA4, STEAP2, ARFGAP2, SELP, FXN, PCDH10, PXN, ZNF563, HEG1, ZNF493, NOCT, DMRT3, SETD2, NDUFV2, MIB1, VSNL1, GRIN2A, PCDHB12, ZFAND4, PTGS1, ZNF573, ENPP2, NUCB2, UTRN, NUDT4, LMO1, RMND5B, ZNF239, ZBTB33, HMOX2, PLEKHF2, RNF217, SEC24B, GSN, B3GNT2, ENDOV, CNOT7, NR4A3, ZNF862, SMAD5, SYT11, PRLR, ZNF655, SSR1, CPM, RORA, UBR3, NMNAT3, ARSK, CAPN3, POLH, ZNF664, FBLIM1, ZNF224, ZFP14, GLO1, ANXA6, ZNF184, USP16, ZNF706, RAB11FIP4, SLC39A6, TP73, DCT, CBLL1, ZNF681, ZNF443, ZNF17, NUFIP1, SMAD6, KIN, PDSS1, KLF3, LARGE2, TRIM29, TNKS2, TRIM7, ATP10A, MKNK1, ACER3, PGM2L1, TAX1BP1, WDFY2, SAR1B, ZMYND11, ZBTB7B, PLCG2, POLR2K, SNRK, ANO6, PIAS2, PPP2R3C, PHF13, PLSCR1, MSRB3, ZBTB2, KLF11, MMP25, SLC39A13, SLC8B1, ZBTB21, IKZF5, PIK3C3, ZNF320, SLC24A3, MPND, ISCA2, FGD2, PLCH2, CYP2J2, MBNL3, NEIL2, ZFP91, ESYT3, VCAN, CELSR1, MMP14, FKBP10, COQ7, CMC1, MYO9A
Column: DataSheet1.XLSX-S14-Table_S14_Differentially_expressed_genes_from_the_human_wound_microarray_dataset_that_are_also_found_in_the_combined_metal_UniProt_Knowledge_Base_list_Figure_3F
Caption: Click here for additional data file

Genes (140): ITGA5, LIG3, CTDSPL, RMND5A, KLF5, NMNAT3, CA14, JAG2, FAT2, MGAT1, ARIH1, RC3H1, RNF141, CBLB, BRD1, PTGS1, TIMP1, KALRN, RIOK3, CELSR1, YOD1, TRIM7, KLF13, MAP2K7, NFX1, CELSR2, ACTN1, ZBTB5, SLC11A1, LONRF1, ADNP2, ARHGEF28, AGMAT, CDHR1, SNTB1, ADAMTS6, ARAP2, MBNL3, B4GALT1, PPP2CA, GNAI1, APLF, STS, GLIS3, SFTPD, IDE, CD320, PLEKHM3, CIB1, CPNE3, ZC2HC1A, MID2, LANCL1, CALU, HEG1, ZYX, ATP2C2, RHOT1, GBGT1, DGKQ, ZNRF3, ZSCAN25, CASZ1, ZNF250, PPP1R8, ORAI1, NIPA1, NUDT5, CHP2, RNF180, MOB2, MBTD1, GATAD2A, ZNF385A, BCL11A, ZNF658, ZNF750, KLF10, BSPRY, ZHX1, CYP39A1, RPS6KA6, ASPHD2, GALNT7, YY1, RORA, KDM2B, ESYT3, MUS81, BCL11B, KLF4, HIF1AN, EGLN1, BRAF, B3GNT2, KAT5, ZNF706, ALOXE3, USP46, ACVR2A, LNPEP, CNOT4, UNC13B, SH3RF2, KAT6A, NUAK1, KLF8, RFESD, ALOX12, HDAC5, RXRA, ZRANB1, ATMIN, KLF7, PLCG2, PTHLH, PPP2R3A, KDM5A, IRAK3, TSHZ3, ACVR1B, PRKCZ, RBKS, ZNF16, DSG1, GYG1, CYP2C18, UBR4, FBLIM1, TESK2, RNF44, ZNF569, ETHE1, TIPARP, CAPN3, ASAP2, PLOD1, STEAP4, DSC3, RMND5B
Column: DataSheet1.XLSX-S14-Unnamed_1
Caption: Click here for additional data file

Genes (47): BDNF, SNCA, CSF2, IL13, BRD4, APP, HSPA9, TNFSF12, CCR2, OSM, PRKCD, EGR1, TP53, STAT6, VEGFA, IL1B, XBP1, KDM5A, IL6, AHR, SAA1, IGF1, MAP2K6, TWIST1, FGF2, RETNLB, CD44, TGM2, PRL, SMARCA4, SNAI1, EGF, CSF1, DKK1, FOXO1, IL17A, ADAMTS12, CEBPB, MEF2C, SP1, RB1, CXCL12, TNF, IL17RA, NOSTRIN, TGFB1, IL1A
Column: DataSheet1.XLSX-S27-Unnamed_1
Caption: Click here for additional data file

Paper: PMC8669724
